Source: Rummagene, which extracts columns of genes from supplementary tables. Genes are given as human symbols even where the study used another organism, and not in the table's order.

Genes (59): ACVRL1, ASAH2, BCAM, BMP1, C4A, C5, C9, CCL11, CCL17, CCL21, CCL25, CD48, CD5L, CD6, CRP, CRTAM, CSF3, CXCL10, CXCL11, CXCL9, EDA, ENPP7, EZR, FCER2, GHR, GP1BA, GZMA, HGF, HGFAC, IDUA, IGFBP1, IGFBP4, IL19, INSR, LY9, MIA, MMP1, MMP12, MMP2, MMP9, MPL, MRC2, MSTN, NMNAT1, NTRK3, OMD, OSM, PAPPA, PIGR, RARRES2, S100A12, SHBG, SIGLEC1, SMPD1, THBS2, TNFRSF17, TPSB2, VCAM1, VEGFA
Column: 11357_2025_1516_MOESM17_ESM.xlsx-SupplementaryTableS7-Unnamed_1

Paper: PMC12181573
